Paper: PMC6034790
Gene lists read by software from the paper's tables and supplementary files (Rummagene). Names were converted to human gene symbols, whatever the organism studied; row order is not kept.

Column: pone.0197561.s004.xls-ST1-symbol
Caption: all participants or North American participants only[10] and were targeted in the present analysis (**S1 Table**)  Results from prior published EOC GWAS results on the targeted 339 SNPs in 88 RAS pathway genes.More details are available upon request.(XLS)  Click here for additional data file
Genes (88): ACKR3 ADGRF1 AKAP3 AKAP5 AKAP6 AKAP7 AKAP9 ARFIP2 ARHGAP15 ARHGAP18 ARHGAP19 ARHGAP20 ARHGAP22 ARHGAP24 ARHGAP25 ARHGAP29 ARHGAP6 ARHGEF10L ARHGEF11 ARHGEF18 ARHGEF19 ARHGEF3 GDI1 GPR156 GPR39 GPRC5A KRAS LRRK2 MSX2 NGEF NTSR1 OPA1 P2RY10 PLAAT5 PLCE1 PLEKHG5 PREX1 PREX2 PTPRN2 RAB11FIP4 RAB17 RAB1A RAB27B RAB31 RAB37 RAB39B RAB3GAP1 RAB3GAP2 RAB5A RAB5B RAB5C RAB6B RAB7A RAB9A RABEP1 RABEPK RABGAP1L RAF1 RALB RALGPS1 RAMP1 RAP1GAP RAP2B RAPGEF4 RAPH1 RASA1 RASA2 RASAL2 RASEF RASGEF1C RASGRF2 RASGRP3 RASSF10 RASSF5 RASSF9 RGL1 RHOBTB2 RHOC RHOD RHOXF1 RNASEK RNASEL ROCK1 SOS1 TNIK TRIO VAV2 VAV3

Column: pone.0197561.s005.xlsx-Sheet1-symbol
Caption: observed that 99 SNPs in 43 genes were nominally associated with EOC risk (p<0.05) (**S2 Table**)  Results from EOC genetic association analysis on 99 SNPs in RAS pathway genes with nominal p-value <0.05 in analysis of all invasive patients, patients with invasive serous, endometrioid, clear cell, or mucinous subtypes, and patients with borderline tumors versus controls.More details are available upon request.(XLSX)  Click here for additional data file
Genes (42): AKAP3 AKAP6 AKAP7 AKAP9 ARFIP2 ARHGAP15 ARHGAP18 ARHGAP25 ARHGEF10L ARHGEF11 ARHGEF19 ARHGEF3 KRAS LRRK2 MSX2 NTSR1 PLCE1 PREX1 PTPRN2 RAB11FIP4 RAB1A RAB31 RAB39B RAB3GAP2 RAB5A RAB5B RAB7A RABEP1 RALB RALGPS1 RAP1GAP RAP2B RAPGEF4 RASEF RASGEF1C RASGRF2 RASGRP3 RASSF10 ROCK1 TNIK TRIO VAV3
